Gene lists read by software from the paper's tables and supplementary files (Rummagene). Names were converted to human gene symbols, whatever the organism studied; row order is not kept.

Genes (1982): IFIT3, REEP5, ZNF317, ERLEC1, GADD45A, CYTH1, FSAF1, PLEKHA3, RAC1, SRSF6, SMIM15, ATP6V0E2, ZMYND11, ZNF800, HYCC2, GLB1, OS9, TAOK1, NRBF2, PSMD10, ABI1, CCT6A, MTR, DEK, TRAF3IP3, MBNL3, UBL5, C3, PLEKHA1, NOP10, PLAU, GNG11, DDX3Y, INPP4A, ZNF808, KPNA3, UPF2, RPL7L1, DAP, RHOB, CEBPZ, ZC3H15, H1-4, CMPK1, EML4, FOCAD, ATP5F1D, FAM43A, KCNAB3, APOD, SCNM1, NUCLEOLIN, KPNA6, MMADHC, DDX24, HVCN1, ANKRD11, NAT10, FLI1, CALU, DBF4, EML2, ATP11B, NCAPD3, HLA-DRB1, KDM5B, ACBD5, SUGT1, FAM162A, ADAR, H1-2, PDIA3, CDC42SE2, VPS39, MT-ND3, HEATR5A, CCT2, GPATCH2L, COTL1, STIP1, RABGGTB, CLK1, STMN1, CENPL, VAMP8, RBM26, POLR2H, DCAF5, UBR7, SYNE2, RPA1, ARHGAP15, PIGK, APLP2, PNPLA8, DAD1, SMC2, BBIP1, MED1, DCPS, MT-ATP8, CKAP5, TSPAN14, ATR, OASL, PHACTR2, RNF166, TRIM13, CHD1L, PNPT1, SEPTIN1, CDC37, GZMB, IWS1, KLRD1, CALM2, ARHGDIA, MBP, FOSL2, SMC3, PITPNC1, SPARCL1, ITGB3BP, OTUD7B, ADAT1, RPS11, EIF4G2, ARPC4, UGGT1, SPAST, SDHD, PSMB8, NIN, MRPL14, AZI2, TUFM, VPS35, MAIP1, MRPL19, PSMD13, UFC1, CD37, HMGN1, TM4SF1, ITGAL, TBL1XR1, CYRIB, PDIA6, CXCR4, C3orf38, ATRX, TIPRL, PRKDC, DNAJC9, STAT4, MGA, RC3H1, PRKD3, GTF2B, RPS28, EIF3G, RPS25, ITGB2, NUB1, ZMYND8, HNRNPLL, LETM1, CDC23, RER1, LSM8, PELO, YTHDF1, MIEF1, LEPROTL1, MAP7D3, CWC22, H3-3B, TMEM170A, MRPL52, COMMD5, POP4, ITM2C, FOXN2, GYPC, DLG1, HP1BP3, PABPC4, RALA, PARP14, TM9SF2, LSM14A, GNA13, ADCY3, SNRPG, FKBP2, NAE1, HNRNPU, SMARCAD1, VPS50, PYHIN1, FGFR1OP2, GPX1, APEH, HAX1, RPSA, HK1, CMIP, GPI, RBM8A, AKAP11, N4BP2, TFDP1, CBFB, LAMTOR4, XRN1, FAT1, IL7R, PGRMC2, PFDN5, AAK1, DDX18, CENPC, RESF1, VIM, TMOD3, TMED2, UFM1, EAPP, RPS21, STT3B, BCLAF1, VPS41, TRABD, SRRM2, AK6, NOTCH2, TCERG1, RNF19A, POLR2A, ZAP70, RPL27, MZT1, TANK, POLE3, EFR3A, RAB27A, USF3, IVNS1ABP, UBE3D, FURIN, FYRD1, PRR13, H2AZ2, MAPK1, RNF111, CHP1, TRAM1, NDUFA7, UBXN1, LPIN2, XAF1, TRRAP, RAB14, MLLT3, MLX, S100A10, ANKRD44, MRPL41, OTUD6B, EDF1, SPN, PRKACB, SOAT1, PSMB7, SARAF, FBXO9, BANF1, TRMT10C, CHD4, RANBP2, VDAC2, SLFN12L, RPL10, AHSA1, CD58, ETF1, RPL28, PCBP1, FYCO1, MED13L, RPL18A, NIBAN1, ZNF207, LUC7L2, IL32, UFL1, CMTM6, SAFB2, RPL23, CHD3, ATP5PB, VPS37B, TSPYL2, GPATCH8, FAM76B, LBH, DOCK10, AIMP1, ATP5MC3, NOP58, PLAAT4, SRPRA, DGKD, CKS2, ERGIC1, RBM3, ELMO2, PARP15, ELF2, SOS2, RAB1B, PFDN6, KMT2A, MAP3K5, STRBP, PRDM1, RASA1, SUPT16H, RPS3, SF3B6, GLS, ARL4C, NIPBL, NOL10, RALB, SMC4, RAB3GAP1, ASH1L, ISOC1, RPS6KA5, TAGLN2, C2CD5, DYNC1H1, RGS16, RPS15, EIF3J, DOCK8, ATP1B1, HLA-DRA, TMED9, CSF2, RSF1, MYCBP2, CASP10, CTPS1, NAA38, CDKN1B, UBE2L6, UBE2L3, SKAP1, GCNT1, DERL2, TCF12, FUBP1, CTSB, AKNA, SSBP1, UBLCP1, DDX59, ARHGAP18, SNRPB2, EEF1AKMT1, MAF, YIPF5, CCDC14, RSAD2, SAP18, CTSG, EIF3I, PAIP1, BBX, PSD4, LCP1, QKI, G3BP1, HNRNPD, DYNLRB1, LGALS1, TRA2B, PRPF38B, RNF114, CTBP1, TRIM52, BUD31, ANXA1, RNF113A, MAP4K4, RCC2, CLTA, DRAXIN, FNDC3B, MEF2D, UBE2H, PPP1CB, TOX4, EVI2B, PTPRE, FOXP1, SC5D, SCAP, ITM2A, PSAP, FAM50A, AKAP13, KMT2E, TXK, UQCRB, CAPZA2, FYN, ARL6IP1, NUP42, PSENEN, WDR83OS, LTN1, PSME1, ATP5ME, TRAPPC1, RDH11, SLC3A2, HSP90AA1, CDC40, IL1B, GLT8D1, LUC7L3, LARP1, PDS5B, WARS1, ARPC5L, MTM1, OARD1, PTPRC, NUDCD2, DEDD2, C14orf119, CD160, SELENOS, EIF3A, NRBP1, EP300, GBE1, HERC1, CD52, RBL1, LPGAT1, FAM204A, HSPA5, USP32, MRM2, LCP2, TSR3, MYSM1, SCAPER, ELOVL6, BPTF, NDUFB4, YME1L1, PLCG2, SEC61B, RPL15, LGALS8, CCL4, DENR, STAG2, PRDX1, CDC42EP3, TNRC6B, ITK, CCNDBP1, USF2, ANKRA2, RBM28, NARF, KDM2A, RCBTB1, TRIM22, CHST12, GRN, PSMB9, EIF3K, GHITM, TAPBP, TRIM24, LAP3, CNDP2, SNAPIN, CNN2, GTF2A1, COMMD8, PPA1, UNC45A, SART3, NCOA2, TIMM23, HLA-DPA1, PUM2, RTN4, GZMA, DAG1, SH3GLB1, CBLB, ARF6, HPRT1, RNF126, ADD1, NDRG1, SRSF7, POLR2G, STRN, EMC10, MRPL51, PDS5A, SESN1, POLR2J, CORO1A, OAZ1, SUN1, NBAS, BTF3, PLAA, TUT7, FAAP20, RPS23, TDG, GPR34, APRT, PAIP2, BCAP29, MIMS2, ZMYM4, FAF1, EGR1, RAD23B, STK26, SNX1, DCK, CAMLG, MFF, NAT1, CLIC3, NDUFB9, UBE2D3, ITGA4, IER3, CCDC141, ATAD5, JMJD1C, CSRNP1, ACSL4, MDM4, CXCL13, RBIS, CSTA, CGGBP1, USP33, RHOH, CHCHD2, ZNF100, UBE2B, FBXW7, UBE2D2, SELENOK, PARP1, TRAPPC4, TJP1, CHST11, GOLGA3, SREK1IP1, CD63, INTS6, TTC1, GAPDH, SYNRG, CAP1, NRDE2, PSME3, IFI16, VPS8, COPS6, CITED2, WASHC2C, RPLP1, ITPR2, NUCKS1, NBPF11, ISG20, HLA-E, HSPA8, ZNF652, ISCA1, SMARCA2, SKA2, CALM3, POM121, BAZ2B, MIER3, ENY2, JAG2, ZBED11, BRMS1, NDUFA6, MICOS10, MYADM, DSTN, C15orf40, MOB1A, ATP6V1C1, UGP2, SRP9, SPIDR, HSP90B1, PWWP2A, SKAP2, ATF4, ATP5F1A, RPL36, MUS81, CAB39, PCMT1, SEC13, TAX1BP1, PIK3C2A, ZKSCAN1, SNAP29, WDR48, MOB3A, ARL2BP, LY6E, SEMA4D, KANSL1, IL4R, CLNK, PPP2R5C, TMC6, HLA-DQB1, RPS6KA3, HUWE1, RAB35, VOPP1, RAF1, HDAC1, CYBA, JARID2, GRWD1, FHIP2A, IL21R, DNAJB14, TXN2, STAT3, RNASEH2B, SYT11, AP2S1, CABIN1, ERP44, NME1, RPL19, APOBEC3C, RPF2, FOXN3, ALOX5AP, MYL6, PHF10, CLIC5, CAPNS1, CANX, MRPS31, PRDX5, POLB, CAND1, SRI, AP1M1, INO80D, USPL1, TIA1, CYFIP2, RASGRP1, CBX1, LITAF, VPS13C, HNRNPA0, ERMP1, RAB11FIP1, MBTPS1, U2SURP, GIT2, OCIAD1, KIN, DBI, CYCS, TM7SF3, GARRE1, GPR174, RO60, UBR5, RSL24D1, LRRFIP1, ZNF260, ODF2L, RNF7, MYO1F, REL, IP6K1, BRCC3, S100A2, NDUFAB1, KIF20B, LMF2, RHOG, TTC17, ZDHHC20, USP14, DTD1, WSB1, CNBP, SNRPA, EIF2AK2, ARCN1, CELF2, YWHAB, HELZ, RPS6KC1, NCKAP1L, SPATS2L, RSBN1L, OST4, SRP14, TXNDC17, SPCS2, ANAPC11, CDV3, CSNK2B, EIF3H, DNAJB9, SRP72, EP400, FLNA, OPTN, WDR26, IKZF1, AUTS2, LASP1, BTN3A3, GABPA, NUDT5, LRRC47, FCER1G, APMAP, SSB, CDC5L, ST13, CTSA, SRSF2, TIMM10B, RNMT, POC5, RAP2C, CHMP5, GNG5, DIAPH1, MRPL13, CLK4, ELOF1, TC2N, RAE1, WIPF1, RPS29, MYO5A, SUZ12, MEAF6, SLFN12, DIP2B, ZBTB11, SRGN, IPO9, HNRNPL, SZRD1, CDC123, HTATSF1, USP22, HYCC1, KIAA0586, UBA52, LARP7, TMEM59, TBCA, EMB, FLII, RPS15A, NDUFA11, NCBP2, HNRNPH3, MT-CO2, MYO9A, IL2RB, USO1, RPL7A, RSU1, N4BP1, METTL17, NASP, DIDO1, DARS1, RGS2, RPS16, COPZ1, CUL2, C12orf57, IQCB1, PFDN2, SF3A3, RPL13A, ISG15, YTHDC2, CCDC186, SLC39A6, NT5C3A, C19orf53, TMX4, SAMD9L, LATS2, C22orf39, CXCL8, GATA3, TRAF5, CSNK2A1, RPS2, APPL1, POLE4, IFITM1, KRT17, ZFP36L2, MYH9, KRT5, GTF3A, MYO9B, SLC38A1, CALD1, SELENOW, NOL7, NAA50, GNAI2, XRCC1, ZNF195, CARD16, S100A16, IFITM3, POSTN, PLSCR1, NUP50, ALAD, ARPP19, SENP6, CENPF, BZW1, GADD45GIP1, ATP5PO, PDCD5, PFN1, CCDC59, EEF1E1, EVI2A, SLIRP, KDM1A, TMF1, NIPSNAP1, ZUP1, SYAP1, SS18L2, KARS1, ATG4A, POLR2L, ZNHIT3, PPP3CA, SEM1, BLTP1, CLINT1, SPRR3, TMEM256, SP140, EIF4A2, N4BP2L2, FBXO21, RSRC2, MDH1, SEPTIN7, GOLGA7, DGKZ, SHOC2, LARS1, RFC4, EIF3E, IFI27L2, FDFT1, DDX46, UBA6, RNF149, PPP1R15B, CCDC91, RAMAC, DOK2, TBC1D15, UBR3, TUT4, WDR1, RAB11A, RPL13, KNTC1, GNPTAB, GNLY, MTMR6, HSPD1, RAN, SMARCA5, SHFL, PPP4R2, MARCHF7, RPL37A, TCF4, NHP2, TPSB2, CD6, ACAT2, PLPBP, LCOR, NDUFA10, SNRK, TMEM107, GNAS, RPS27A, BICD2, SVIP, CD83, USP38, MARCHF6, CYTIP, CFLAR, UBE4A, RIC8B, SKIL, EEA1, SNX2, RABEP1, LY6D, UBE2V2, WASHC5, ITPR1, YTHDF3, ETV3, PUM1, TMEM183A, CD3D, CERS6, CCT3, FAM111A, GUF1, CTSC, IFITM2, DYNC1I2, NIT2, NDUFS5, IL6ST, RTRAF, GLIPR1, PTPN1, CDK6, MITD1, IFT25, ATP2B1, CHD1, VCPIP1, CCL20, COQ10B, TRIM14, HLA-DPB1, TFRC, GBP2, HSPH1, RCSD1, ACIN1, KRT14, SLC25A6, COX4I1, MGME1, ATP1A1, TOP1, UBE2G2, SMAP2, FKBP5, PIGS, EIF4G1, PSMB1, CD8B, HMGN2, NFE2L2, ERCC6L2, SLU7, SMIM10L1, ADCY7, MYL9, COIL, CREBRF, MAN1A1, HELLS, LTB, RGS10, RASGEF1B, ANXA4, NPM1, MRPS18C, DOCK5, MT-ND4, TRIM26, CLPTM1L, PHF8, VPS29, SETX, ARAF, CMC1, GMFG, ZBTB1, RGS1, MIS18BP1, PRF1, TMEM167A, EXOSC10, UBXN4, EIF2S2, NR3C1, UCP2, ESD, G3BP2, SCYL2, TSLIG1, PTP4A2, PSMC6, CAMK4, EWSR1, RNF34, FTL, RPL9, MR1, RACK1, RAB22A, MLEC, CCDC12, HNRNPC, CASP4, SSR4, PRPF3, SERP1, KXD1, RNASE1, ANXA7, UBR4, TIMM8B, TBC1D1, NDUFV1, SDHA, ANXA11, NINJ1, LSM4, PPM1G, TRIM8, EXOC6, MT1E, TPP2, PLEKHB2, ANKRD36C, PAF1, PDCL, SORBS3, DNMT1, PNRC1, EIF4B, ARID1A, DYNLT1, MSN, CPSF3, SRSF11, TBK1, ELK4, MYO1E, ISOC2, ZNF45, SPARC, MAP3K8, RFX7, GBP3, SNRPD1, UBR2, UBE2E3, HINT1, LSG1, TSPAN5, DCUN1D5, S1PR4, FGL2, ZFP36, CEP350, PARK7, ABCF3, PCF11, ATP5IF1, MKLN1, PSMF1, LDLRAD4, ATP5MC2, SBDS, LRRC58, CHTOP, CTLA4, DAB2, MRPL20, STARD3NL, OAS1, ZMAT2, TRA2A, ZNF664, APAF1, PRPF6, PBDC1, AHNAK, TWF1, RPS7, MT-ND4L, HSPA6, ZC3H13, HBS1L, LAPTM5, ATRAID, PSMD4, ETFA, MTPN, LIMD2, ZNF267, GOLGA8B, ETNK1, DEDD, DECR1, MLLT11, DNAJA4, RPN2, CKAP2, TMEM50A, SYNE1, S100A9, RSL1D1, NDUFA13, DPT, ATG12, MIA2, MFSD6, DUSP11, BTN3A2, ACTR2, ETV6, COL1A2, DYNC1LI2, SP140L, LSM2, RAB1A, DLGAP4, SYF2, PARP4, CUL4A, HOPX, BNIP2, TPP1, STMP1, SUCLG2, KAT2B, HMGB1, CYTH4, RALGAPA1, SIRPG, CHORDC1, PSIP1, PPID, TNFRSF18, DNAJC13, CPA3, BARD1, CMTR1, SPRY1, ACAP1, CCL3L1, TRPM7, RXRB, YEATS2, ATL2, BLTP2, MT-ND5, TNFAIP8, RPL8, LRIF1, MRPS11, CD3E, PCNP, SCAF11, RPS6, PAG1, KMT5A, HDGF, RHEB, SMG1, HDLBP, KLRB1, DNAJC21, TRAPPC2B, CEP43, BCAS2, SYPL1, MACF1, USP16, CMSS1, SAMHD1, TRMT1L, UNG, DR1, SOS1, FAM120A, DNAJC15, ST3GAL1, RASA2, RANBP9, KRT86, SLC25A3, CD3G, TMEM131L, RAB18, BCL2A1, UBXN2A, PTTG1, SPCS1, PIKFYVE, INPP5D, CEP83, NDUFS8, KAT6A, GBP5, BECN1, RAP1B, FAM32A, EIF1AX, ENO1, METTL2A, GLUL, ILK, RPL22, JMJD6, CDK12, TOGARAM2, PDCD6IP, DNAJC7, SNU13, PTPN22, TXNIP, PHF6, MRPL57, CAPN2, RNGTT, NDUFB11, AKR1B1, SHISA5, SPECC1, PYCR2, GPX4, SH2D1A, RCOR3, PMPCB, EIF5B, ARHGAP25, ZMYM2, DDX5, RBM17, RPL22L1, RPL7, CHCHD7, RPS10, POP5, ARHGAP30, AP2B1, PDE4D, KLF10, GZMK, RBMS1, ZNF655, RBPJ, CISD2, TGFBI, CAPG, SPCS3, RPL35, CIB1, MANEA, IFI6, FIBP, IPO7, DHX15, BIRC6, PTPN7, SLC5A3, SSH2, DRAP1, C1QB, CD96, NUDC, MAX, TRIB2, PIK3AP1, UBC, MRPL42, LUC7L, SPATA13, SERINC3, GZMM, EMC1, HELZ2, EPB41, PNRC2, ANXA2, HERPUD1, MORF4L1, NXF1, GSTK1, SERBP1, HCST, CD226, DELE1, PIN4, GOLGB1, DNASE2, HDAC7, NMI, ANKRD13A, HMGCS1, UTP11, PSMC3, SORT1, BIRC3, DGUOK, IFI44L, SQSTM1, TTC3, DTNBP1, SECISBP2L, MOCS2, ZFC3H1, A2M, BCAP31, AGTRAP, TMSB10, DYNLL1, IK, APOLD1, FIP1L1, NDUFAF3, CEP295, TGOLN2, ESF1, SRSF1, PPP2R2A, CTCF, TMEM230, PTCD3, SNW1, NCOA4, CMC2, PRRC2A, TRIM33, RAP1A, H1-3, DNAJC17, DUT, YY1, PODN, NCALD, CFAP97, TUBA1A, HMGXB3, IDS, SCAMP2, CEP85L, AKAP9, TMA7, NSD3, DCAF12, RABIF, BCL2, INPP5B, WIPF2, TSEN15, RPAP2, H2AZ1, TPM3, SLC25A46, PRKAR2A, PSME4, WDR82, TRAPPC3, COPA, ZFP36L1, SMARCC2, TMC8, ELF1, PAFAH1B1, NONO, ECH1, DNAJA1, BUD13, CMTM3, MTMR9, MIER1, TNF, CDK2AP2, ZDHHC2, IFIT2, CKLF, FRYL, VAPA, MORC3, CD81, MRPS5, ZNF37A, INTS12, UQCR10, XPO7, NECAP1, IL10RA, PDXDC1, TRAFD1, KLF12, TMX3, MTRFR, G6PD, TRIM44, REX1BD, KRT81, CLDND1, COA3, VMP1, UBE2A, PITPNB, IPO5, SRSF4, CAST, PHIP, RPL4, APOL3, LRRC75A, ZFAND5, ADGRE5, PHACTR4, DCP2, ZNF736, SON, SAE1, TRIP12, SLFN13, TPMT, TMIGD2, CCT4, MX1, TSC22D3, IQGAP1, VBP1, CHMP2A, PURA, ICAM1, OAS3, SLTM, LYRM2, EGR3, GPR82, CDC50A, DDX50, KIF21A, GBP4, FGD3, NCOR2, LAGE3, NAA35, FXYD5, CDC42, EHMT2, NEDD8, LMO4, KRT13, DYNLT3, DHX8, CXorf38, FOSB, SRRM1, SPTLC2, OTUD4, KDELR1, CASP8AP2, RSRP1, ACP1, ANXA3, ISCU, PSMB3, USP47, RPLP2, BAX, PRDX3, TRANK1, TLE5, EIF3M, TOPORS, LSP1, ACTR6, CEMIP2, RBM42, CRTAM, STOM, SMC6, GGNBP2, SNX19, OXCT1, ADGRG1, FXR1, FBXO38, TAF7, VPS4B, OCIAD2, ILF3, MRPS15, NEMF, HNRNPK, PPP2CA, EMC7, NLRC3, GALNT1, PIM2, RELCH, ATP6V0E1, CRBN, NDUFA3, WAC, ATP1B3, MTIF3, HAUS1, SPP1, RPS6KA1, SERTAD1, STAT1, IGFBP7, MECP2, MAPRE1, SCML4, SEC62, ZNF683, TPSAB1, COPB1, MAPKAP1, TAP2, HSPA1A, EIF3F, PPIB, FBXW2, SREK1, CALCOCO2, C6orf62, ABHD2, SDCBP, CTSS, BAG3, ATP6V1F, DDT, CD55, C9orf78, SRSF9, NDUFB1, APOBEC3G, LBR, PRELID1, RPL31, PTEN, PARP8, MANF, DCN, HEBP2, PKM, DHRS7, LAMB3, CTDSPL2, EMC6, ATP6V1E1, ATP5MJ, ARID4B, ATF3, HSPB1, DPYSL2, ZNF121, RPA2, EIF4E, MPHOSPH8, KPNB1, YARS1, NCK1, FMR1, PDP2, MBD5, SCLT1, RAB8A, S100A6, ANXA6, COX6A1, LGALS3, RAB7A, NUDT4, DENND2D, CEBPG, EIF4A3, CLTC, LAPTM4B, LEO1, ZFAND6, PSEN1, KLF6, MRPL34, PHF3, GNB1, NCAM1, SOD2, HELB, RPS5, PPP1R14B, EGR2, IFNG, KRABD5, PPP1R10, RPL5, ACADM, NOL8, JAML, CD300A, CCL3, PSMD14, NUP155, MTO1, PPP1CC, JAK3, MED23, CCNT1, SATB1, AP1G1, OAS2, HCLS1, GSTP1, B3GAT3, GUSB, SNX10, SEPTIN9, VCAM1, COMMD6, HNRNPM, ANKLE2, TSPO, AP1S2, SLC26A11, JOSD2, TNFSF4, KMT5B, INPP4B, ASCC3, NDUFS7, SSH1, MGP, CD8A, MLH1, APBB1IP, SPEN, MRPS10, EXOSC1, FAM120B, MKI67, RNF6, RGS9, BCL10, GADD45B, EEF1D, PPP1R16B, ADIPOR1, ADGRG3, SNX17, CCL4L2, CIRBP, KIT, RASSF1, POLR2F, RDX, LTAP1, CTNNA1, COX7A2, MEF2A, RBM6, THUMPD1, CCDC66, BZW2, CWF19L2, SPRR2A, DTX3L, COX7B, ARHGDIB, NSA2, HIKESHI, ECHS1, KLHL27, HSPA9, KRAS, RPL14, SERINC1, RPA3, DDX23, CD2AP, DCXR, INIP, GAB3, DDX6, NEDD9, SNX3, NIFK, LAMP2, DEGS1, NUMA1, ANKRD12, BRD2, DAP3, DPH3, RBX1, CDC42SE1, CRCP, PANK2, CAMSAP2, PECAM1, UHMK1, CD74, NDUFB3, PPIA, GATAD2A, BBLN, TOP2B, HNRNPF, ADAM10, NCOA3, NRIP1, ATP5PD, SUCLG1, P2RY10, RPL35A, SASH3, DOP1A, IQGAP2, FAU, CDC25B, ABHD17A, SH2D1B, CNOT2, CBX5, AASDHPPT, HSD17B11, RPL30, ZNF44, TMED10, PTMS, RPL39, LATS1, DCAF11, RWDD1, SLF1, JTB, NUBP2, VWA5A, CCT8, ERAP2, S100A7, ZFAND1, GALT, SIPA1L1, RPS3A, GABARAPL2, ATP5MF, GTF3C5, EIF4EBP2, PDIA4, MRC1, SAMD9, SMARCD2, PHB2, ANKRD49, SSR1, PTGER4, ROCK1, KLF9, CDK13, TUBA1B, LPAR3, TBC1D9B, ERI1, RPS12, SEC22B, TIMP2, SET, DZIP3, PIK3IP1, RAB8B, ATF2, FTSJ3, ANAPC5, ZBED5, FAN1, S100A11, ARHGEF12, ZDHHC17, RPL32, GRB2, CTSW, CEP104, TMEM167B, S100A8, CSNK1G3, MAT2B, SAFB, RPL37, EXOC2, PLIN2, SPRR1B, PRPF8, GTF3C6, WAPL, MRPL37, TBP, LINS1, RBM19, HNRNPR, RPL23A, ANO6, NIPSNAP2, INTS6L, RABGAP1, EFCAB14, CNTRL, ANKIB1, ITM2B, MRPL49, AREG, TPR, HSPA1B, HDAC9, ATXN2L, COX6C, PRP4K, RABGAP1L, ZRANB2, LSM5, ARPC5, WAS, WDR43, PGAP6, COX8A, RIOK3, PSME3IP1, DNAJC4, ZNF24, ARGLU1, RPL27A, RRP8, ATP2C1, SOD1, ATP6V1B2, AGFG1, VAMP2, PGK1, UVRAG, RPL18, DIS3, APOL1, DDX17, PSME2, GLRX2, TAPT1, TCEA1, VDAC3, CD99, PAPOLA, ZNF217, FNBP4, SFXN1, VPS26A, TBPL1, CALM1, ADAM17, CRIPT, CSK, TXNL1, NRDC, ABLIM1, ROMO1, PHYKPL, UTRN, MT-CO3, MT-ATP6, MT1G, CRYBG1, RNF115, EMC4, TMEM14A, COA6, NDUFA12, NXT1, SF3B1, PIP4K2A, RAC2, CCDC146, TOMM7, STX8, FUNDC2, CSTF2T, DCAF1, TLE3, ATP5F1C, HEG1, SRP54, FASTKD5, ENTPD1, LYAR, SURF4, CBLL1, BAZ1B, TIPARP, MT2A, LDHB, PHF20L1, MT-CO1, GSPT1, SP100, BRD10, PSMC5, GMPS, UPP1, BIN2, TXNDC16, GRSF1, USP48, STAU1, NBN, NDUFA2, IRAK4, PRNP, JUN, CAPRIN1, GIMAP4, CNOT9, MMP12, TMCO1, TMPO, RPL38, PSMD1, ACTR3, XIAP, ORMDL2, SEC16A, ATP5MK, TRAPPC10, EID2, TOX2, ILF2, SMG6, TTN, HNRNPDL, USP15
Column: 13073_2024_1320_MOESM7_ESM.xlsx-P20112001_PCR_T_BvsMPR_T_B_diff-gene_id

Genes (1994): ITM2A, GPS1, EEF1A1, SLTM, TP53BP2, ATP5MC3, RAP1B, TMEM14B, ATOSA, RHOG, EZR, TMEM160, NUP50, HOPX, FBXO22, MAK16, SP110, NUSAP1, PAIP2, FCGRT, MT-ATP8, FSAF1, TP53BP1, B3GNT2, SLC25A3, RPL10, GTF2F2, USP48, ZFP36L2, H3-3B, IKZF2, MCCC2, CHORDC1, ATP5ME, CCNL1, RMDN1, MTR, BABAM1, SETD2, RSU1, TGOLN2, EHBP1L1, LGALS3, GPR82, SPCS3, CCT5, CHMP5, EFL1, DERL1, BLOC1S6, U2SURP, ADAM10, LEPROTL1, TBK1, SYNJ2BP, PRPF39, DR1, PHC3, CCT3, SYNE1, AGK, ACTB, CELF2, SUMO2, EIF2S2, RGS16, PTPN12, RPL31, DNAJC4, SNRPB2, HTATIP2, SEC61A1, PPP1R18, ITPRID2, SCAMP2, PPIA, NOP53, STYXL1, FBXW2, HSPH1, CAPZA1, TMBIM6, TAF15, ZFY, TAGLN2, CEBPZ, HIPK1, ZFP91, SNRPD2, SNRPC, TTC3, H2BC21, HMGB1, FERMT3, TRMT112, CLEC2D, COMMD2, SFPQ, PSMA5, TAGAP, SNRPD1, UQCRH, SERPINB1, RPS23, UBQLN1, KAT7, GPR107, SHOC2, XRN2, ZNF101, USP34, TNFRSF9, WBP11, GNPTAB, KMT2A, COTL1, NDUFA6, R3HCC1L, CLIC3, ITGA4, SH2D2A, NFKBIZ, DUSP12, GYG1, FOXN2, IRF7, IFI44L, GPR65, SUPT7L, ACP1, SNX6, GNG5, LDHA, THRAP3, MGAT1, FNBP1, TC2N, TOR1AIP1, COX5A, SMC4, SQOR, VDAC2, FIP1L1, HSBP1, GOLGA8A, MRPL34, TRIM14, KLF13, RBBP4, LDHB, ADAR, SC5D, RPS28, EXOSC4, ZNF24, PRKCH, ZNF638, ARL1, XPO1, RBM6, UFM1, RIF1, RPS12, PPP1CC, COL6A3, JAK1, AZI2, PHEX, BRK1, TOMM70, CAP1, MYO9B, MOB4, FBXL5, PAM, ELF2, SYTL2, EIF3E, DCAF5, HNRNPDL, XCL2, GBP5, TNFAIP8, FCMR, NDUFB1, DCAF13, MAFB, GPR183, TIMM13, RNGTT, RCAN1, SRFBP1, MRC1, TAP1, NFKB1, CENPF, ARHGEF6, ACTR1A, MLEC, PPP4R3A, RBM7, SEL1L, COX7A2L, MYH9, ROCK1, CXCL13, PCTP, FCER1G, CCDC88C, ERGIC2, ICAM1, RPS4X, UBR5, IFITM3, NDUFB3, STK38, TATDN3, UBAP1, JPT1, SDCBP, TMEM167A, PKM, ATP6V1G1, USP25, COMMD6, AP1G2, GNLY, ATE1, SP100, OXCT1, HSP90AA1, RSRC2, GALNT1, UBB, PLRG1, MLLT11, RRBP1, UQCR11, ANKRD17, RTRAF, GALNT11, ELOF1, H1-0, HLA-C, KLF6, MOV10, DBI, TSC22D2, DRAP1, VCF1, MATK, N4BP2, SSU72, CCNL2, EEF1D, ATR, STK4, MX2, SPEN, TFRC, OS9, HNRNPLL, COX6A1, ATG5, RBX1, USP33, NBR1, PDCD6, PLCG1, GSR, BIRC6, OCIAD1, ARID4A, CGGBP1, REXO2, FBXO7, CCNI, AUP1, INIP, TSC22D3, HNRNPD, MT2A, SRSF5, TIMM17A, EIF5B, RGS2, MAD2L2, JUNB, AKIRIN1, ELF1, CBFB, VASP, RPS13, HNRNPU, GPATCH8, IL4R, UQCRQ, PPP1R15A, MT1X, NR4A2, URI1, NAP1L1, HLA-B, COL3A1, PGM2L1, WNK1, DGKZ, TMC8, ZNF207, SET, AGGF1, CAPN2, TIPARP, RIOK1, CRYBG1, UGCG, CMPK1, NCKAP1L, MT-ND1, HS2ST1, CS, OXSR1, ISG15, STAU1, TEX261, UBASH3B, ZNF480, SOD1, EIF3A, RIPOR2, ARFGAP2, ZFAND3, DYNLL1, XAB2, DOCK11, TARBP1, RPL14, IRF1, PSMB2, MYO1E, TUBGCP2, MT-ATP6, BZW1, MICU1, HERC5, GLYCTK, NT5C3A, BBX, TMEM59, TMF1, SMARCA5, LARP4, CKAP2, NRP1, NOC3L, PIK3AP1, RASGRP1, DAZAP1, H2AZ2, MRPS5, CFLAR, BAZ1B, ABCE1, KDSR, ODF2L, SF3A1, ITGB1, PSMA3, FURIN, SKI, PPT1, ADA, TRIM27, RPS6KA5, RAB10, SVBP, ERP44, PHF20L1, AFTPH, RPS16, RPL41, ARL6IP5, ZC3H18, GTF3C6, ITGB2, S100A10, MCL1, FAAP20, SCLT1, DYNLT1, GDI2, RBCK1, C5orf24, GMNN, PPP1R15B, ARRDC3, CAPZA2, PIK3R1, DHX9, HIVEP1, PARP14, TRUB1, PDCD11, PIP4K2A, MAPK1IP1L, H2AC6, GSE1, TMEM181, TFAM, ARHGAP9, SH3BGRL, NUMB, PNN, ANKRD39, PRPF8, SAP30BP, RABAC1, UBTF, ATF7IP, RAC2, BAZ1A, ZCCHC8, RPL18A, PFN1, RPS19, SEC11C, TMED4, ZFAND5, DYNC1H1, ELAVL1, SWSAP1, TIPRL, BTN3A2, NDUFA10, ANKRD49, ZPR1, GOLGB1, LGALS3BP, INTS10, NDUFA5, CXCL8, STAT3, GZMH, APMAP, NPTN, YWHAB, CMPK2, CTSL, ATP2B4, LSM8, EIF5, PPM1M, NUP62, DNAJC21, FAM107B, FOS, PYHIN1, INO80E, SDHA, RBBP7, RNF7, STOM, MAPK13, TSR1, DNAJA1, USP1, MSL3, TRMT10B, RPL26, TMX1, OPA1, NDUFS6, KGD4, SPRR1B, INO80D, RIGI, DEGS1, ZNF611, TBL1XR1, ACTR6, NASP, BIN2, LARS1, VBP1, PHKA2, STK17B, EPSTI1, YWHAH, PPP2R2A, IQGAP1, ARHGDIA, COA3, ACOT7, SEC14L1, EXOSC2, IVNS1ABP, BAG6, BHLHE40, UBA1, CALM1, PHACTR2, PRKAB1, NARS1, RUVBL2, CHFR, CLIC1, UBE2K, CENPT, TRIP12, PYURF, TNFSF10, POMP, RPS27, PPIG, ZC3H15, ESD, ATM, LATS2, RBM39, MCRIP1, MTAP, UBE2N, TOPBP1, CDV3, MBD2, TBC1D7, ARHGAP15, DPT, UQCRFS1, RHOH, PHYKPL, PTBP1, AGPS, COX5B, NRBF2, IER2, DHX15, APOBEC3C, DAD1, ARHGDIB, HDLBP, VANGL1, MAX, IKZF3, AKAP9, CD151, PSTPIP1, CSTA, PCNX1, S100A4, ATP8B2, TUT7, C9orf78, PLAAT4, UBE4A, MDH2, ARPC2, STAG2, CYFIP2, ANGPT2, ARHGEF3, EPC1, ZDHHC17, HSD17B10, ERAP1, APRT, RECQL, PRKD3, MCTP2, TRAF3IP3, TRA2B, SMU1, ATP5F1A, DIS3L, TBC1D20, DNAJB14, RPS3A, PHTF2, RPL7, HNRNPL, ANKRA2, FTL, NIN, ZNF714, RHOF, PIAS1, ETFA, RPS27L, RSL24D1, PIGT, SREK1, UBE2H, UBE2Z, TNF, VEZF1, EIF3K, KDELR2, ICE1, CHCHD2, SACM1L, NME1, SHPRH, CAB39, RPS11, TOP1, MRPL42, MANF, GMFG, ASCC3, BRCC3, ACTR3, TMEM131, SMC6, ASAP1, MT-ND5, C1QB, HERC1, TBC1D15, ITSN2, OAS1, SFN, LAYN, PBRM1, FKBP5, MBD5, NUDC, C18orf54, MAP3K2, RPLP2, PPP2CA, AMD1, ATXN7L3B, PSMB8, ETF1, KIF3B, RBPJ, CCNDBP1, RPS7, TNIP1, BRD10, UBE2F, FKBP15, POLR2F, SSBP1, BPTF, CBX6, FXR1, PRP4K, CDC73, MMADHC, MACROH2A1, IFIT3, SRSF2, FBXW7, NFAT5, FASTKD1, ANAPC16, ASB1, CYB5B, AFF1, CMIP, PPM1G, CCDC7, TAX1BP1, GIMAP6, JUP, BRD8, TXNIP, ELP2, GPR34, ALOX5, PCM1, PML, NCOA3, HEBP2, PRMT1, ANKRD28, TNFAIP3, SEC22B, WAC, CD84, SCYL2, CCT6A, TBC1D2B, B4GALT5, ATP5MJ, PTPRA, RBM3, LGALS9, CSNK1G1, AREG, TRANK1, ARLN, CSF1, KCNAB2, CEP20, NOP58, WIPF1, ZNF331, CCND2, SLC9D1, ZFC3H1, EIF4E, PIK3CD, ATF4, CCND1, UBR1, MOB1A, CWC25, RPS10, TMEM248, NIPAL3, KRT14, GPRIN3, CCL11, CSNK2B, UBE2L3, SUDS3, KIDINS220, CPNE3, CDC42, EIF2A, TRIM44, SLC3A2, BNIP2, TMA7, PPM1K, NDEL1, WARS1, KLRC2, RBM25, LRRC41, FBXO34, SNU13, CREM, CREB1, KLC1, COXFA4, EXOSC8, SEPTIN7, DBNL, BCAS2, KLF9, TLK1, EIF4B, UBE2I, DOCK8, GID8, TRAPPC8, FAU, PPP3CB, MRRF, SF1, ZNF217, CSRP1, SMIM3, PHF3, UBQLN2, TLN1, NDUFS5, SEC31A, NCAPG2, SBNO2, COPZ1, RPL4, CD96, CERS6, ROMO1, MTHFD2, CLNS1A, BBLN, XRN1, PDCD5, LIMK1, RUNX3, RPS18, MGST1, GLG1, CD3E, NCAM1, SS18L2, MORC3, ZNF791, FNBP4, LSM4, PTPN7, RSAD2, SRP72, RASA2, ABRACL, S100A11, CYLD, RPN2, KMT2C, SURF4, ARID1A, APOO, RPS20, TRAPPC1, IL27RA, LARP7, EIF3J, AKAP13, KIF5B, KIT, CST7, INPP5D, HDAC2, ANP32E, MDH1, SHISA5, DPY30, DLD, EXOC1, EIF1, NNT, DDX5, CIRBP, TPI1, ZBED11, TASL, CNP, DENR, THEMIS, SRPRA, S100A8, DDX60L, SLFN12, BLTP1, RSPRY1, RNF114, HDHD2, AP5B1, IL18R1, PSMD7, SUMO1, GPR18, GATA3, PUF60, SAMD9, CCDC174, MIDEAS, RASGEF1A, DDX17, SRSF10, TRA2A, PPDPF, GTF3A, CCL18, IL6ST, ANKIB1, HNRNPK, RBM23, APOL6, BTG1, ISCU, ATAD2B, COX20, CEP85L, STX7, LTAP1, PRKD2, CNOT2, CD52, VTA1, EMB, DHX36, SRRM1, SIPA1L1, THUMPD1, CTSW, IFI27, CYSLTR1, YTHDC1, EIF6, DNAJC8, CHD1L, MKLN1, CCNK, CHD2, SPN, CASP7, CD247, UBALD2, PRDX6, LAIR1, GTF2E1, ARPC3, XRCC5, CD69, MAEA, AKAP11, GGCT, METTL18, CGAS, FOSB, CRBN, STAT2, KDM5A, GPBP1, RPLP0, ZC3H13, ARCN1, CD9, IL10RA, FOXP1, ASH1L, ATP6AP2, CALM3, EIF5A, PSMA1, CPSF2, TFPT, ANP32A, LMNB1, NUDCD2, PLEKHA2, CTSD, ZYX, LITAF, NSD2, PNPT1, BTG2, RAC1, RPS6KB1, RPS25, FBXO6, SYTL3, CSDE1, PCBP1, EEA1, NSD3, TRIM33, TXNDC9, ASNSD1, COX7C, WDR83OS, JUN, MICOS10, ABL1, REX1BD, RPS5, PARP4, SP4, ATP6V1E1, RPS26, CCT2, EGR2, RPL7A, ETS1, GIT2, TIA1, ATIC, EDF1, KAT6A, NUB1, PTPN6, SRRM2, MTRFR, KANSL1, GPATCH2L, ACIN1, S100A7, ARK2N, USP15, NDUFA7, TAGLN, PSMB6, GCC1, STAT4, CIRSR, RPS15, AGFG1, SPTLC1, PSMD8, ARL4C, KCNAB3, NXF1, PARP12, SLC2A1, RNF216, PSMA4, MAFF, FBXO11, FAM133B, ZNRD2, TSPYL2, ALDH18A1, KLRC1, PTP4A2, ADAM8, CPNE1, MYO5A, DECR1, NMI, PSMC1, GALNT2, DAXX, TAF1D, CRTAM, TM9SF3, TM7SF3, DSP, SETD5, UBA6, DARS1, RPL13, FTH1, CHD4, ATP5PB, MIMS2, KDM2B, MAF, CLASP1, CCR1, ZBTB1, S100A9, COX4I1, PIM1, GDI1, UFC1, SMCHD1, MRPS6, EED, UBXN4, RALY, GADD45GIP1, BANF1, NUDT5, CTNNB1, COL4A1, MBNL1, XRCC1, ATG3, STRN3, ASXL2, NAP1L4, NFKBIA, RGS5, STXBP3, PRKAR1A, SPG11, ITGAE, CARD11, STK39, UHMK1, EIF1AY, PMVK, B2M, RHOB, ICOS, ACTN4, GBF1, RAB2A, POLD2, EMC4, TMEM230, CD47, KLHL27, PDCD6IP, TTC39B, GNG11, KIR2DL4, SPP1, PRRC2C, PLEC, ABCA2, NDUFA8, UBE2D3, UHRF2, OAS3, EIF3B, YWHAZ, EIF3D, APOD, INTS11, CHURC1, SGCB, TBCB, ANXA1, KIF3A, TET2, BRCA2, TLE5, SETX, RPL9, ZNF267, PSMD4, UTRN, TRPT1, FUS, DHTKD1, CDC42SE2, PTPA, ICAM3, DUSP11, HSPA1B, TASOR2, TRMT10C, GRB2, OAZ1, SYNE2, NDUFA11, CAND1, CCDC12, HIF1A, TERF2IP, ENO1, RAP2A, ACAA2, RBMS1, MAT2B, PSME3IP1, NBAS, PGK1, PAPOLA, RPL10A, ITGAL, PHLDA1, GABARAPL2, TMSB10, HMGCS1, TOPORS, HSPE1, PPFIA1, ELOB, EIF1AX, GRN, THOC2, PACSIN2, MTMR2, MICB, BDP1, CLASRP, LAP3, SYNRG, CENPC, CTSS, APOLD1, HNRNPA1, PSME2, CISH, MAPK6, TKT, CTLA4, SRP14, MRPL16, TRIM56, HELZ, HNRNPA2B1, SS18, PUM2, TRPV2, NRDC, SEPTIN9, IFI16, TSC22D4, SLFN5, ANXA6, RSL1D1, RASGEF1B, SUGT1, JMJD6, GLCCI1, RPS8, EXOC5, NOTCH1, SATB1, RPL27, FIS1, QKI, LTB, PDIA6, ACAT1, PIK3IP1, ATP5F1B, GADD45A, MPRIP, XAF1, C5orf15, COX6B1, KRT10, MRPL36, MINDY2, ANKRD44, RPL19, KCTD9, CCL4L2, ZBTB43, AP2B1, GTPBP1, FLAD1, FLII, VPS13C, GEM, SPRY1, GOLGA2, CHRAC1, SNF8, BCL2L1, MTG2, NCOA4, ZUP1, ARL14EP, CDKN1B, GTPBP4, OXNAD1, POLR3D, FYB1, G3BP2, PDS5A, HP1BP3, PFDN1, CCDC66, MT-CYB, MYL12B, PLIN2, NSD1, TXK, DENND2D, IL7R, ATP6V0A2, NANS, IL2RB, LGALS8, PTGES3, LRRC57, RPL32, POLR2A, YTHDC2, PTPN11, PNPLA8, ATRX, MTHFD1, MYD88, ACTR2, TBX21, HIPK2, SSR2, ZNF106, PI4KA, TENT2, GPR171, FAM120A, NPC2, RTF2, CD55, MYL12A, KPNA6, PITPNB, DUSP10, MT-CO1, A2M, MPHOSPH10, SEPTIN6, LRRC37B, EIF4G2, LMNA, DDX21, RAP2B, MRPS7, TUT4, IRF2BP2, TMEM123, DGKE, PHF11, LAMP2, NARF, TRAPPC2B, SEC61B, IPO9, GBP1, CDK13, ANXA2, TMEM87B, PAFAH1B1, COX6C, RGS10, SAMHD1, RALGAPB, E2F4, PRDM1, MEX3C, RPL3, EMP3, IFIT1, RHOA, KMT2B, ACTG1, SAP18, KRT6C, MARCKS, STRBP, REST, ABCF1, TRIM38, CALR, DDX18, RPL30, HLA-DRB1, HNRNPAB, MRFAP1, TNPO1, SNX3, C3, S100A2, SRSF11, TUBB, DFFA, CYBA, SLC38A1, COMMD8, MRPL44, LCORL, TNIK, MYADM, TMED10, CDIPT, PHF14, SERINC1, PSMB3, RPSA, TOMM20, RHOT1, MRPL13, CAMK4, NOL7, RSBN1, TCF7, GPI, CSK, ADIRF, MRPS25, G2E3, ZNF211, HSP90B1, GCH1, SMG1, SMC5, EEF2, RNF213, PPCS, JADE1, PSMB9, EML4, SLF2, ZNF148, SNX2, DCUN1D4, UBA52, SLC30A7, APOBEC3G, CD93, UIMC1, SELENOK, KPNA4, TUBA1B, RDH11, MAPRE1, GAPDH, GPBP1L1, CCL3, RFTN1, CHTOP, HELLS, EIF3I, DNAJC13, SRI, PCNA, PPIL4, FAM217B, MRPL57, ATP5MG, IFIT5, PRR14L, EFTUD2, ARPC1B, SETDB1, WDR1, EEF1AKMT1, ISG20, CIAO2B, CXCL1, ATP8A1, PLD3, FCHO1, SRSF3, BRD2, SRSF4, POLK, TMEM50A, SPIDR, FABP5, IFI6, DUSP4, NHERF1, RESF1, CDK12, SAV1, HNRNPR, CASP8AP2, PPM1B, TYROBP, CCL4, SON, TAF2, PCNP, SNX9, DUSP2, RAD23B, FIBP, KHDC4, RBIS, AUTS2, CD38, KNTC1, JRKL, TMEM87A, SH3BP1, KLHL28, KCTD20, EIF2AK2, KRT6A, KRT5, NUDT22, FLOT1, MESD, CLK1, ARHGAP30, DERL2, UPF2, IDI1, ZRANB2, SHMT2, CSTF3, CARD8, TMOD3, LYPLA1, MTERF3, AP3B1, YBX1, LUC7L3, SPPL2A, LBH, FAM91A1, LASP1, PCID2, USO1, RPS9, UBE2E3, NDUFA12, AKAP5, ZBTB38, SEM1, PNRC2, ITGB3BP, HOOK3, KTN1, SPIN4, ATP5MF, SMAP1, LGALS1, LY6E, TPT1, RAN, DCTPP1, HSPA1A, LTA4H, CCL3L1, STK17A, INTS13, PTP4A1, HSPA9, CASP4, CNPY2, RALB, SLA, RICTOR, NFE2L2, HINT1, GNG12, ITGA1, MICOS13, SKP1, PLPBP, CUL5, ST13, RPL6, CD82, KIAA1191, DPP7, SYAP1, FOXO1, GSTK1, ATP1B3, IFITM1, HBS1L, XPNPEP1, UQCRB, AIDA, OPTN, SARAF, NFU1, HNRNPUL2, ATL2, MARK2, LRRC58, SPARCL1, PTK2B, CAPG, CLPP, SOCS3, HSPA8, ECE1, DDX24, VAPA, SNX1, CNOT6L, XRCC6, OGA, FKBP1A, DCTN4, SLC4A7, SURF2, SPTAN1, G3BP1, EVI2B, BOD1L1, GIGYF2, ILK, KPNA3, TM9SF2, PPP4R3B, LAG3, CLINT1, CEP350, CERS2, YY1AP1, C14orf119, CTNND1, ZNF800, RPS6KA3, HCLS1, IPO5, RAB18, SH3BGRL3, GNAS, KDM2A, HMGN1, RECK, CAST, RPL22L1, WBP1L, NDUFB2, ENTPD1, HPRT1, MACF1, IL2RG, SLAIN1, COPS7B, MCM2, TGFBI, IL16, CREG1, DENND1B, BRWD1, IFNG, RPUSD3, TAP2, CCNG1, CDKN1A, VPS54, MT-ND4L, DNTTIP2, BST2, BUB3, SLK, SLC2A3, HNRNPH1, RAB35, NUBP2, SENP6, CD74, HECTD1, CHMP4B, SCARB2, ARAP2, ATXN1, PPIB, PRF1, ARID4B, ASH2L, TCF4, PKN1, PTTG1, CD53, RNF38, GLUD1, ADH5, ROCK2, LNPEP, C10orf88, PRKAA1, TMCO1, GPX4, DYNLRB1, CDC5L, NDUFA3, ATP5MC2, SPARC, DNAJB1, RAP1A, SUPT4H1, NOL8, NELL2, NFKB2, KMT2E, CMAS, MED12, GALNT6, SNTB1, MT-ND3, NDUFB11, ZNG1E, RNF149, ARL3, TRIR, MYCBP2, KRT13, TAOK3, CTSC, SAMD9L, LAMTOR4, RAB8B, PTMA, SAE1, PHIP, MAP1LC3B, TRIP11, TNFRSF1A, ARPC5, HMGN2, RPL28, RBM8A, TAF13, WDFY1, MAP3K8, GZMK, PRXL2B, RPL18, GNA13, DNM2, VPS26A, KAT2B, DDX42, FKBP2, YIPF5, PCNX2, GPR174, PGRMC2, ETHE1, WTAP, PSENEN, SELL, PIM2, PCBP2, SOCS1, SYNCRIP, PDHA1, FOSL2, CRKL, POLR2D, RABEP1, ATP10D, OSM, NDUFA1, MSH6, GSPT1, SCAPER, RAB8A, ITK, DTX3L, ATP8B4, PIN4, ZNF292, IMP4, NLRP1, PJA2, XCL1, TCF12, SNRPB, NDUFB6, SMARCD2, LCK, DROSHA, PSMB1, SGK1, PDIA3, RSF1, PSMD14, RPL5, DELE1, MCM7, HLA-A, SQLE, EFCAB14, TYMP, LAPTM5, MAP2K1, DGUOK, LLPH, KMT5B, SLC38A2, ZFTRAF1, DUSP1, LYRM2, PFDN6, RBM12, EIF4G1, PSMA7, PRELID1, PARP8, CASP3, SOS1, ARID1B, RPL34, STAT1, NRIP1, N4BP1, APOL2, CSF2, ABCF3, IFI44, PPP4C, PARP9, PET100, SREK1IP1, PSMF1, PCF11, TMEM165, GIMAP7, BIRC3, KLHL23, OTUB1, SMARCA2, LTN1, CHD9, HIGD2A, SAMSN1, LIMA1, OTUD1, OLA1, GBP2, BLOC1S1, JTB, MALT1, UQCRC2, DNMT3A, CCT7, RPL24, DDX46, KIAA2013, FGFR1OP2, OGFOD1, FAR1, GUSB, SLA2, UBC, PTPRC, TIMM8B, ZC3HAV1, RBMX, GHITM, ARL5A, RBM5, DUS2, SBDS, CIAO2A, GZMA, SAMD8, PPP1R2, NKG7, RAD21, CD99L2, CWF19L2, IFIH1, MTA2, NEDD8, TANK, GLO1, ZNF430, TRAM1, MYCBP, EGR1, MAF1, SRP68, PRPF3, KCTD6, KDM5B, TAF10, IFIT2, FLI1, NUDCD3, CXCR4, MRPL51, SEL1L3, MLLT6, PTBP3, PODN, C12orf57, PLEK, SF3B6, IL18RAP, LMAN2, H2AZ1, TMEM200A, EPB41, C6orf62, HNRNPUL1, SNX5, RNF167, RPS14, THOC1, CAPZB, EWSR1, HDAC1, ERAP2, CBLB, ZMYND8, DCN, GTF2E2, MRPS18B, PRPF40A, PACS1, WSB1, CBR1, HSP90AB1, STIM2, BAX, RIOK3, SCO1, TMEM234, HUWE1, CNN2, POLR2B, RPAP2, FBXO9, MT-ND2, BLM, FAM89B, PSMB4, METAP1, TMEM18, RACK1, NUCLEOLIN, SAFB, STK24, MDM2, ZCCHC2, DDX27, DDIT4, CFAP97, TPR, GOLGA4, IQGAP2, WDR20, GLS, OSTM1, ZNF808, DAZAP2, CCSER2, ALG10B, NCOR1, HELB, COX7B, COMT, LIPA, PDE4D, BAZ2A, YME1L1, FDX1, SRGN, SPAST, WBP4, CDYL2, CD81, FUBP1, GNL3, AMMECR1, HLA-F, MZT2A, CFDP1, BRIX1, SPTY2D1, NCBP2, MDM4, EIF4A2, GBP3, N4BP2L2, SMS, ESYT1, PSMB7, C19orf53, LAMP1, MPHOSPH9, BCL2L11, SUCLG1, MX1, ANKRD36C, GFPT1, ZDHHC6, CTSG, RGS1, TGFBR2, UXT, RPL29, KDM7A, DAP3, NKTR, KLRD1, CLIP1, SF3B1, PRKDC, SCP2, FER, YIPF6, DAB2, CTSB, CD7, TMEM131L, DHX8, PRRC2B, HNRNPF, PSMA2, HERC2, TMEM126B, METTL17, FNDC3A, TNRC6A, MT-ND4, JAML, ZFP36L1, REEP3, PTPRE, IL1B, TMED9, HSPD1, GZMB, NHP2, EIF4A3, RPL21, MRFAP1L1, INTS6, RAB3GAP1, SNX20, RSRP1, DCP2, DGKA, SELENOS, GSTP1, SCAF11, RO60, ID2, KIF2A, RABIF, AHI1, ADAM19, ARHGAP1, GGNBP2, PPP6R3, UBA3, ATP6V0E1, ZFP36, RPL35A, THOC7, COPB2, EFHD2, TXLNA, GADD45B, SMAD3, RAB11FIP1, CHCHD7, PTTG1IP, CLDND1, INPP4B, CCL5, GOLIM4, SERF2, MIER1, ITM2B, NRBP1, CMC1, TNFRSF25, ATP11C
Column: 13073_2024_1320_MOESM7_ESM.xlsx-PDL1-low_PCRvsIPR_diffexpresse-gene_id

Paper: PMC10985969 (part 10 of 12)
